Paper: PMC4031155
Source: Rummagene, which extracts columns of genes from supplementary tables. Genes are given as human symbols even where the study used another organism, and not in the table's order.

Column: 1297-9716-45-55-S1.docx-0-Gene_symbol
Caption: results were calculated as described previously [26,27]. Primers used are listed in Additional file **1**  Additional file 1Primer sequences for the microarray validation study. Primer sequences used for the qPCR validation of the microarray data  Click here for file
Genes (9): TGFBR1, SLC30A10, SLC6A4, SLC5A9, SLC7A9, MUC2, SLC9A3, SLC13A1, S100G

Column: 1297-9716-45-55.pdf-12-Gene_symbol
Genes (10): SLC5A1, SLC7A9, SLC13A1, SLC30A10, SLC31A1, SLC6A4, SLC26A3, SLC5A9, SLC15A1, SLC10A2

Column: 1297-9716-45-55-S2.xlsx-14_dpi-List_of_transcripts_regulated_at_14_days_post_infection_14_dpi_with_FDR_0_1
Caption: from uninfected levels was the greatest at 14 dpc (Table 1 and Additional file **2**)  Additional file 2List of transcripts regulated post infection with FDR < 0.1. List of transcripts that were significantly regulated (FDR < 0.1) using Partek software, as described in Materials and methods  Click here for file
Genes (123): SLC26A3, FABP2, MS4A10, LRAT, HSD17B2, S100G, MAOA, RAB17, SST, MOGAT1, LIPG, SEMA5A, SSTR1, SLC5A11, PRRG1, CYP4F3, GALNT8, CLDN15, REEP6, TM6SF2, HAPLN4, CA13, SLC30A10, MME, SGIP1, BCAS1, PRLR, CD3D, SLC13A1, SMPD3, IPCEF1, SPHKAP, XPNPEP2, HEPACAM2, ST6GALNAC1, CDK1, RETNLB, SIPA1L3, TESK2, CD3E, NAT8, SAMD3, TINAG, PIGG, ABCG5, SH2D1B, SEMA4G, ATRNL1, CPO, SPINK4, GSDMC, SLC9A2, GCG, MGAM, ZNF208, CD3G, DPEP1, SLC7A9, RAB27B, PTPRR, OTOP2, SLC5A9, CD96, CLIC5, LGALS3, PCK1, ABCG8, IL20RB, CD163, GLOD5, CA7, SPX, PDZK1, TFF2, HSD11B2, BMP3, CCR9, PCDH19, REP15, ITGAE, IYD, PYCARD, GUCA2A, MUC2, GUCA2B, SLC15A1, SLC34A3, CLIC4, PMP22, A1CF, MARCKSL1, TAC3, AGMO, WIPF3, SIDT1, CUBN, FABP6, RTKN2, AKR1A1, ABCG2, GPT, TFF3, KCNJ13, SLC6A4, SLC9A3, F13A1, CLCA1, AGMAT, PRKCG, ABCA1, TARP, AS3MT, SLC5A1, FCGBP, RAPGEFL1, GSDME, NR1D1, USP30, GRPR, IDO1, FAM177B, SI, TGFBR1

Column: 1297-9716-45-55-S2.xlsx-21_dpi-List_of_transcripts_regulated_at_21_days_post_infection_21_dpi_with_FDR_0_1
Genes (13): GSTM1, SMC5, SLC30A10, PPP1R12A, GPM6B, ACSL4, RAB27B, SLC6A4, PCK1, PTPRR, HSD17B2, VPS13C, LRAT

Column: 1297-9716-45-55-S2.xlsx-28_dpi-List_of_transcripts_regulated_at_28_days_post_infection_28_dpi_with_FDR_0_1
Genes (21): ACP3, USP1, PIGG, AKR1A1, S100G, TYROBP, ALOX5AP, COPS2, SLC30A10, RAP1A, CYYR1, ZBTB38, DHX9, VPS13C, SST, PPP1R12A, HSD17B2, CD86, PHTF2, CHORDC1, CCDC66
